Source: Rummagene, which extracts columns of genes from supplementary tables. Genes are given as human symbols even where the study used another organism, and not in the table's order.

Genes (12): BBS9, C12orf57, C2, C3, C4A, C5, C6, C7, C9, PLAC8, SUPT20H, TBL1XR1
Column: fphar-13-599979.nxml--Unnamed_3; DataSheet1.docx-7-Sample_number_2; DataSheet1.docx-14-Sample_number_2; DataSheet1.docx-16-Sample_number_2
Caption: peeled, and fried, were collected from Inner Mongolia (116.62°N, 40.21°E) and Hebei (117.20°N, 40.51°E) (**Table 1**)  List of sample informationD1C2C3C4C5C6C7C8C9C10D11C12C13C14C15C16C17C18C19C20C21C22

Paper: PMC9110824
